Paper: PMC8105600
Source: Rummagene, which extracts columns of genes from supplementary tables. Genes are given as human symbols even where the study used another organism, and not in the table's order.

Column: main.nxml--Gene
Caption: Mix (New England Biolabs)) according to the manufacturer's instructions. Primer sequences are listed in **Table 2**  Primer sequences and annealing temperatures (Tanneal) used for qPCRIL-1bRevTNFaCXCL1IL6CCL2S100A8S100A9IL-1RACCR2IL-10F4/80HO-1RelmaEGFKi67CD31VEGFRS36B4GAPDH
Genes (12): HMOX1, GAPDH, S100A8, S100A9, IL6, PECAM1, CCL2, EGF, VEGFA, CCR2, IL10, CXCL1
